Paper: PMC13776955
Source: Rummagene, which extracts columns of genes from supplementary tables. Genes are given as human symbols even where the study used another organism, and not in the table's order.

Column: JME-26-0065_suppleentary_file_1.xlsx-WT_TF_activity-source; JME-26-0065_suppleentary_file_4.xlsx-TF_act_STAT3_Interaction_30m-feature; JME-26-0065_suppleentary_file_4.xlsx-TF_act_Interaction_180m-feature; JME-26-0065_suppleentary_file_6.xlsx-TF_act_Interaction_30m-feature; JME-26-0065_suppleentary_file_6.xlsx-TF_act_Interaction_180m-feature
Genes (254): AHR AR ARID2 ARNT ASCL1 ATF1 ATF2 ATF3 ATF4 ATF6 ATF7 BACH1 BACH2 BATF BCL11A BCL6 BHLHE22 BHLHE40 BMAL1 CDX2 CEBPA CEBPB CEBPD CEBPG CLOCK CREB1 CREB3 CREB3L1 CREM CTCF CTCFL CUX1 E2F1 E2F2 E2F3 E2F4 E2F5 E2F6 E2F7 EBF1 EGR1 EHF ELF1 ELF3 ELF5 ELK1 ELK4 EOMES EPAS1 ERG ESR1 ESR2 ESRRA ETS1 ETS2 ETV1 ETV4 FLI1 FOS FOSL1 FOSL2 FOXA1 FOXA2 FOXJ2 FOXK2 FOXL2 FOXM1 FOXO1 FOXO3 FOXO4 FOXP2 GABPA GATA1 GATA2 GATA3 GATA4 GATA6 GFI1B GLI2 GRHL2 HBP1 HIF1A HINFP HMBOX1 HNF1A HNF1B HNF4A HNF4G HOXA9 HOXB13 HSF1 IKZF1 IRF1 IRF2 IRF3 IRF4 IRF9 JUN JUNB JUND KDM5B KLF1 KLF13 KLF3 KLF4 KLF5 KLF6 KLF9 KMT2A LEF1 LHX2 LYL1 MAF MAFB MAFF MAFG MAFK MAX MAZ MBD1 MBD2 MEF2A MEF2B MEF2C MEIS1 MEIS2 MITF MNT MXI1 MYB MYBL2 MYC MYCN MYOD1 NANOG NCOA1 NCOA2 NCOA3 NEUROD1 NFATC1 NFATC2 NFE2 NFE2L1 NFE2L2 NFIC NFKB1 NFKB2 NFYA NFYB NR1H2 NR1H3 NR2C2 NR2F1 NR2F2 NR2F6 NR3C1 NR4A1 NR5A1 NR5A2 NRF1 ONECUT1 OTX2 PAX5 PAX6 PAX8 PBX2 PBX3 PDX1 PGR PKNOX1 POU2F1 POU2F2 POU4F2 POU5F1 PPARA PPARG PRDM1 PRDM14 PROX1 RARA RBPJ REL RELA REST RFX1 RFX2 RFX5 RUNX1 RUNX2 RUNX3 RXRA SIX2 SIX5 SMAD1 SMAD3 SMAD4 SMAD5 SNAI2 SNAPC4 SOX10 SOX11 SOX13 SOX2 SOX6 SOX9 SP1 SP2 SP3 SP4 SPI1 SPIB SREBF1 SREBF2 SRF STAT1 STAT2 STAT3 STAT4 STAT5A STAT5B STAT6 TAL1 TBP TBX21 TCF12 TCF3 TCF4 TCF7 TCF7L2 TEAD1 TEAD2 TEAD4 TFAP2A TFAP2C TFAP4 TFDP1 TGIF2 THAP1 THAP11 TP53 TWIST1 USF1 USF2 VDR WT1 XBP1 YY1 ZBTB11 ZBTB33 ZBTB7A ZEB1 ZEB2 ZFX ZKSCAN1

Column: JME-26-0065_suppleentary_file_3.xlsx-Dorethea_TF-tf
Genes (258): AHR AR ARID2 ARID3A ARNT ASCL1 ATF1 ATF2 ATF3 ATF4 ATF6 ATF7 BACH1 BACH2 BATF BCL11A BCL6 BHLHE22 BHLHE40 BMAL1 CDX2 CEBPA CEBPB CEBPD CEBPG CLOCK CREB1 CREB3 CREB3L1 CREM CTCF CTCFL CUX1 E2F1 E2F2 E2F3 E2F4 E2F5 E2F6 E2F7 EBF1 EGR1 EHF ELF1 ELF3 ELF5 ELK1 ELK4 EOMES EPAS1 ERG ESR1 ESR2 ESRRA ETS1 ETS2 ETV1 ETV4 FLI1 FOS FOSL1 FOSL2 FOXA1 FOXA2 FOXJ2 FOXK2 FOXL2 FOXM1 FOXO1 FOXO3 FOXO4 FOXP2 GABPA GATA1 GATA2 GATA3 GATA4 GATA6 GFI1B GLI2 GRHL2 HBP1 HIF1A HINFP HMBOX1 HNF1A HNF1B HNF4A HNF4G HOXA9 HOXB13 HSF1 IKZF1 IRF1 IRF2 IRF3 IRF4 IRF7 IRF9 JUN JUNB JUND KDM5B KLF1 KLF13 KLF3 KLF4 KLF5 KLF6 KLF9 KMT2A LEF1 LHX2 LYL1 MAF MAFB MAFF MAFG MAFK MAX MAZ MBD1 MBD2 MEF2A MEF2B MEF2C MEIS1 MEIS2 MITF MNT MXI1 MYB MYBL2 MYC MYCN MYOD1 NANOG NCOA1 NCOA2 NCOA3 NEUROD1 NFATC1 NFATC2 NFE2 NFE2L1 NFE2L2 NFIC NFKB1 NFKB2 NFYA NFYB NR1H2 NR1H3 NR2C2 NR2F1 NR2F2 NR2F6 NR3C1 NR4A1 NR5A1 NR5A2 NRF1 ONECUT1 OTX2 PAX5 PAX6 PAX8 PBX2 PBX3 PDX1 PGR PKNOX1 POU2F1 POU2F2 POU4F2 POU5F1 PPARA PPARG PRDM1 PRDM14 PROX1 RARA RBPJ REL RELA RELB REST RFX1 RFX2 RFX5 RREB1 RUNX1 RUNX2 RUNX3 RXRA SIX2 SIX5 SMAD1 SMAD3 SMAD4 SMAD5 SNAI2 SNAPC4 SOX10 SOX11 SOX13 SOX2 SOX6 SOX9 SP1 SP2 SP3 SP4 SPI1 SPIB SREBF1 SREBF2 SRF STAT1 STAT2 STAT3 STAT4 STAT5A STAT5B STAT6 TAL1 TBP TBX21 TCF12 TCF3 TCF4 TCF7 TCF7L2 TEAD1 TEAD2 TEAD4 TFAP2A TFAP2C TFAP4 TFDP1 TGIF2 THAP1 THAP11 TP53 TWIST1 USF1 USF2 VDR WT1 XBP1 YY1 ZBTB11 ZBTB33 ZBTB7A ZEB1 ZEB2 ZFX ZKSCAN1
